Paper: PMC8846434
Gene lists read by software from the paper's tables and supplementary files (Rummagene). Names were converted to human gene symbols, whatever the organism studied; row order is not kept.

Column: ccr-21-2636_supplementary_tables_s1-s6_supps6.xlsx-S2A_All_patients_spearman-Gene
Caption: Click here for additional data file
Genes (496): KLF7, SMTNL1, SEC16B, PLA2G12B, CYP4B1, LRRC66, KMO, CYP2C18, GPR180, GULP1, UBXN1, METTL4, EPB41, GZMK, COL5A3, CPA1, BLVRB, PARP15, DDRGK1, PATL2, FZD5, SLC30A8, ERP44, PGRMC1, APOBEC3H, GRAP, SPACA3, GHDC, NALF1, ZMYND15, SMPD2, RHBDD2, IQGAP2, AURKC, VPS26C, AHCY, PRELP, THOC7, PTPN3, BTAF1, CHCHD7, DIO2, TRAPPC4, CDKL2, WFIKKN2, NR1H2, PTGER1, IDO1, PCIF1, TSSK2, BMPER, GALM, C11orf16, ADRB3, ANXA6, GCA, COCH, CD1B, LMO2, ZDHHC6, PTPRE, NCOA3, NTN5, LRRC18, CCDC22, SLC66A3, ANGPTL7, BAZ1A, UGT2B7, HMGA1, GBP1, SPN, ITGB6, TP53TG3C, HMBS, PTTG2, KLRD1, NHEJ1, NUBP1, KRT31, OCEL1, STARD3, GAL3ST2, SETDB2, PLA2G2D, ABCA10, AUP1, PCDH7, OAS3, LMO3, HADHA, CABP5, IFNW1, PLEKHG4, PRKCH, WDR13, IL15, G6PD, PPP1R3G, INHBA, CD5, PKP3, MGST3, FOCAD, PLIN5, SLFN14, CCDC69, HTR1B, PFKFB3, SFSWAP, C1orf162, RIMBP3B, CXCL10, FNTB, MYEOV, SGSM3, SLC6A6, ELOVL5, HDDC2, CTNNBL1, PROSER1, HCFC1R1, KIR2DL4, KDM4E, RUSC2, LRRN4, CTSE, RNASET2, CD72, NFX1, SERPINB9, HSD3B2, HECA, SLC22A14, DCLRE1C, CTRL, SLC15A5, SRL, ZNF101, CMPK1, PTP4A2, CLEC4D, UTS2, ELL2, RERG, OPRM1, OBSCN, TRIM39, RNF175, CACNA1C, APOA2, CD79A, CSH2, COTL1, HHLA1, SERPINB8, TAP2, NPIPB15, SERPINA5, COPS4, SLC46A1, CYP24A1, KXD1, KHDC3L, PCGF5, RANGRF, C1QTNF9, RBM46, FBXO10, LMO7, KIAA0040, ZC3H15, PTPN1, TRPM8, RAB2A, FLNB, IKZF3, MATN3, SERPINB6, TMEM185B, MIDEAS, OR2A7, GLIS1, SHLD1, KPNA7, SESN3, RBFOX2, SCAMP3, NBEAL2, PCDH11Y, CADPS2, AGA, PIGG, SATL1, TIMM17B, NPBWR1, FUT5, ACP2, IRAK2, MROH2B, TPSG1, CLEC6A, CD1D, SOCS1, SNX11, IGLL5, PRICKLE2, SOX17, PNP, KARS1, CXCL11, ZNF823, ICOSLG, CSTF1, RELT, LONRF1, ATG3, PGAP6, KLHL22, GAS2L1, CHIA, ART4, STAR, NMUR1, DTHD1, KCNJ12, FKBP5, RFX5, MTMR14, STRA8, BCL2L14, LHFPL7, COX7A2L, RALGAPA2, MARK3, THY1, AADACL2, ANKRD22, SSTR4, PPEF1, TINAG, ARHGDIA, MATN4, RUFY4, MYO3B, CPNE4, FAM180B, CHFR, GPR171, MKX, FAM3A, MICB, POLD4, ROS1, GZMM, GBP4, SCML4, SLC4A5, DRG1, ITGA2, SMCR8, PLA2G2C, PATL1, SLC12A8, PRKX, ANKRD50, BCAP31, CCT6B, PRICKLE1, CRYBG2, ADAMTS18, PRND, RAB5IF, SYS1, SLC22A11, PDE7B, KLF11, SEC23B, BRMS1, RNASE3, ECH1, R3HDM1, LOC102724197, AMPH, U2AF1L4, TMEM179B, SLC8B1, PAEP, ANP32B, PARP14, SPNS3, C16orf54, BLTP3A, SGPL1, PSMA5, ABHD14A-ACY1, TOR3A, SYVN1, IFI27, TAS2R13, DCAF6, S100Z, NAIF1, CACNA1G, MCMBP, SF3B5, ZBED2, ZDHHC12, PPP1R2, THOC3, BCL2L1, SPATA25, MYH11, LGI2, NCMAP, TENM3, ADISSP, ZNG1F, DCST1, BTN2A2, CTDP1, TES, HSFY2, CATSPERB, RNF150, MAPKAPK3, RAD23A, CCL22, EXD1, PIM1, TMEM190, APCDD1, CTLA4, ST8SIA4, TK2, ACSS2, FLT3LG, XPC, TMEM130, TMEM163, SLC25A28, RNF114, C8orf44-SGK3, HIVEP3, PSMA6, ZPBP2, NCF1, PAX1, CCR7, CYP2A6, SACK1B, RHO, BEND6, KRT19, UBE2D3, NUB1, VWA1, PTK6, GTF2B, FBXO6, OR8G5, LMOD1, MFSD12, FMR1NB, HINT2, SLX1A, KIF26B, PSME4, SQOR, ERCC5, LURAP1L, MAGEB10, LHX1, MARVELD3, CDK5, CATSPERG, INO80, RRP7A, PECAM1, BTN3A1, CEP120, DENND6A, REL, MMRN2, FOXP2, PLAAT4, DCSTAMP, SFT2D1, GNA13, CCNG2, PGAP2, SGK3, XKR9, MLKL, MYO9B, ACSM2A, TEP1, POC5, NKD2, HELB, ALG2, MIF4GD, MFHAS1, GUCA1B, VIL1, NUP214, TRPA1, DCP2, TMEM164, CD52, CTAGE4, RGR, RABGGTB, GNS, GNRH2, CCL1, DHRS3, CCR4, LRRD1, ALK, ENTPD1, ACTC1, SFMBT2, KIAA1614, GBP2, GZMA, MS4A1, CEACAM4, CCR8, CHSY3, PDE6A, PP2D1, MYBPC2, SSMEM1, HYPK, IFNE, NOC4L, DYNLT1, IGF2R, MINDY4B, CMA1, CXCL9, PDXK, FREY1, GZMH, OCSTAMP, GCSAM, NADSYN1, SPOCD1, GNLY, SNX9, GFI1B, CGAS, ASPH, OXA1L, SLC16A6, LNX1, ARL1, AKAP13, NEU4, ZACN, ANKRD49, PSMA3, ARL15, PPDPF, COMMD9, TMEM40, DENND4C, TTLL8, EAF2, SIDT2, SENP5, SDSL, ZC3HAV1, TIFAB, RUMY4, EFNA5, NLRP3, SLFN12L, OCA2, MAGEE2, TTLL4, NOS3, MCOLN2, CLEC4E, FREM1, ARRDC4, GAL, PSMB4, MYL2, TOR2A, NUDT16, PRKCE, SEMA4B, CD40LG, LAMTOR2

Column: ccr-21-2636_supplementary_tables_s1-s6_supps6.xlsx-S2B_Mesenchymal_spearman-Gene
Caption: Click here for additional data file
Genes (646): SLC45A2, SLC35B2, INO80, UBL4B, GRM1, CSMD3, ANKRD2, PRKD3, NLRP7, HS6ST3, GDAP1L1, SUSD3, HSFX1, CXCL10, SPN, KRABD2, SNRNP40, GPR180, REP15, FOXD3, DRG1, PCLO, TMEM179B, HNRNPCL1, MAP3K9, FIBIN, LRIT2, ZNF277, PLCXD2, FBXL2, NCF1, HEMK1, CHRNB3, PRELP, SIL1, LHFPL7, TAF1A, KLF11, SSC5D, ZMIZ1, TAS2R13, DCAF1, DYM, AP2A2, RAB39A, RERG, RGS17, SESN3, OR9A4, ZFP90, HOXA13, ZMYND8, B4GALT2, ARFGEF2, TRMT112, CLDN3, PTPRE, CACNA1G, CTAGE4, NUDT22, DGKE, TCF4, SLC12A3, PAQR9, AP2M1, IL36A, GPT2, CYTL1, FAT4, SPATA31A6, SLC15A1, TECPR1, ADSL, POLD4, NUP210, CGB2, DGCR8, EFR3B, FAM114A1, PGA3, CHURC1-FNTB, TCERG1L, SDC3, INSYN1, TERF2IP, TPSG1, GALM, SF3B5, C1QL3, ZDHHC6, SYNE3, EPB41, KRT6B, LIPC, GPR151, FBXO6, CATSPERD, CATSPERB, TMPRSS13, SHLD1, FREY1, GRINA, TSSK2, CLDN24, TUBG2, PRND, OGA, SEC16B, BBS2, WDR72, C10orf71, NAPSA, TTLL10, B3GNT9, SFSWAP, AUP1, SERPINB8, IL36RN, CACNA1D, FMOD, CYB5D1, GRM8, NOC4L, CDC27, GJA1, THOC3, MARK3, B4GALT5, TSLIG3C, NUBPL, RANGRF, NCKIPSD, ANXA5, PGPEP1L, TP53TG3C, PLIN5, MFHAS1, PAEP, MT1B, GPAT2, BRI3BP, CCDC97, CYP24A1, CH25H, PCIF1, THOC7, ANKRD49, SLC39A4, PROM1, C11orf16, CLDN23, PTCHD1, AMPH, VPS18, GABRR1, PCDHGA6, VASH2, CFB, CHDH, TSBP1, FBXO10, SLC22A9, FGF12, CATSPERG, CMA1, OR2A7, HTR1B, LRIG3, HDAC2, HAUS1, PHF20L1, MARVELD3, BAG2, RABEP2, BEAN1, GBP4, ADRA1B, PRELID2, HECA, DUOXA1, PTPN1, PTGES3, DTHD1, F10, FRG2B, PAX7, TMEM64, KIAA0040, SERPINB6, STRA8, ZC3HAV1, ITGA2, SFTPA2, ALG1, KRT79, MAGEE2, CYB561A3, TSPAN7, ASAP1, KLHDC4, RABGGTB, PNMA1, PPP1R9B, BORA, EDC3, GCNT1, GABRA3, NCOA6, PRLHR, IHO1, PCDHB3, GASK1B, COMP, ZNF92, TIA1, H1-0, ZNF703, NPB, CCL17, GRPEL1, NTN5, ATP1B2, PYY, TRPT1, SLC35E3, TANC2, SCN4A, COL8A2, DISP2, NMNAT1, THG1L, SLC43A1, SOD3, ZNF215, RIPK4, GAS2L3, ID3, GAS2, ENPP7, DSEL, HIVEP3, CYP26C1, NCOA3, RHBDF2, MROH2A, AKIRIN2, SMPD2, PGM3, GCNT2, SCRN2, TCF12, SGPP2, RNASET2, SMAD6, C3orf62, ARL1, PTK6, PRRG2, RAP2C, APCDD1, GALNT1, ADRB1, CPNE4, SLC4A5, PCDH1, HYPK, IGF2R, COG6, TIMM17B, TACR2, PLAC8L1, ADM5, R3HDM2, ADISSP, SPINT1, GRP, ARHGEF3, ADIPOQ, NDUFAF1, FSTL4, IMP4, TAF3, HS3ST6, SAPCD2, RBPJ, WDR13, IFT25, DPH2, NUB1, TMEM177, ATP10D, NR5A1, CMPK1, FDPS, NKD2, HSPA14, UPK3A, PODN, PLA2G12B, ZNF683, CA7, U2AF1L4, TRAPPC4, RUFY4, ENAH, CCT6B, CLDN9, HCFC1R1, SLC13A4, PSMA5, EMILIN1, ZNF823, RPAP2, INMT, HPSE2, INSM2, MIB1, GIPC2, CTSE, TMEM167A, HMGA1, EXOSC6, NPTXR, NTRK1, CDKL1, TRAM1, SAA4, CABP5, TCEAL8, HELB, MED29, BIVM-ERCC5, ART4, TRIOBP, ZNF35, AADACL2, DNAJB7, SCML4, GRIPAP1, DTD1, BAHCC1, NYAP2, SACK1B, KCNJ12, MIDEAS, OCEL1, LMX1B, SYNE4, WSCD1, AGTR1, TMEM95, UXT, CTPS1, RNF146, AMFR, SLC66A3, RPA3, INSRR, GFRA2, SLC25A28, CCL22, KCNB1, FMO4, PREP, NDST3, CCL15, VIL1, PLEKHA5, ATF1, CRISPLD1, KCNMA1, ZNG1F, SLC6A6, SMAP2, ACSM2A, BCL2L1, NDRG4, PIK3R2, OST4, KDM4E, AUNIP, BHMT2, PSD4, PGAP2, MYEOV, EXOG, TTC3, GNPTAB, OR4F29, SIGLEC5, SLC2A5, PRKCE, KLHL14, DDRGK1, C12orf71, PCDH7, BCL2L14, CPA6, FOCAD, FBXL7, SOCS5, KHDC3L, SPMAP2, SBK2, PTPRA, MATN4, DNAJC5, RBM46, NLRP3, HAND2, IDO1, MTHFD1, VPS26C, KCNAB1, MTNR1B, CCR8, TMEM87B, FIGNL1, FGFBP3, DPF3, CYLC2, NALF1, EYS, IL15, RAB23, TASOR2, DR1, DDX1, TRAPPC12, PDZRN3, GPC5, ZBED2, VILL, FSTL1, PCDHB2, MMP3, RIMBP3B, MATN3, NCKAP5L, OXNAD1, CHSY3, EDN1, ARHGAP26, ZNF341, EIF3D, SNTA1, SERBP1, EPB41L4A, GFOD1, ACTC1, COTL1, PRY, FYCO1, NUP214, DDX10, USO1, SH2D1B, TMEM254, SLIT1, SEC14L1, SLC30A8, SAMD9, FMR1NB, WDR4, CLDND2, KRT1, CNR2, CLEC18A, ERP44, CCER2, SATL1, ELN, GRIP1, RTL8A, FAM180B, SPOCD1, C1QTNF9, BHLHA15, POP1, IRX6, TRMT2A, CYP27C1, PLCB3, SLC7A10, PNMA3, CROCC, VKORC1L1, GORASP2, MYH11, PCDHB6, SUMO4, LONRF1, PGM1, COL16A1, SSMEM1, KIRREL2, ABL1, ROBO1, METTL4, TMEM164, NUBP1, CGA, OAS3, TMEM130, FGF17, PET117, SCRG1, SHLD2, MYO3B, ARMH4, ARMC10, PDZD9, NDUFV1, SCTR, SRP19, FRMPD1, HTR4, VEGFB, OCSTAMP, DSG3, CDK5, TTC13, FKBP14, WDR6, LRRD1, ROS1, NOL12, CDC20, PARP15, SGSM3, PLEKHG4, SERPINB9, MTFR1, CCDC12, TOR3A, PRKX, GOPC, ZNF85, MT3, SLC22A1, FRMD6, GABRP, RAX2, DENND6A, YPEL1, IL17RB, HTR6, SLFN14, BANF2, GNS, GNA13, PTGR2, PROSER1, NDUFV2, CD38, CCR3, SPACDR, SYT8, DNAJB5, ZCCHC2, TOX3, TMEM42, HOXD12, CASK, SREBF2, AP3B2, PCDHB8, DCAF6, TPO, ZNF146, SLC46A1, MCTS1, PTTG2, RAX, GNA14, ARX, NAA60, R3HDM1, UBE2E3, DHRS3, SQOR, NELL2, TICAM2, POLR2E, BLOC1S5, BTN1A1, EIF3L, ITPK1, ABTB2, SLC10A1, NOVA2, DCC, TSPO2, PLIN4, PON2, ARFGAP2, GPR139, OTOL1, ZNF280C, GBP1, ZDHHC12, COL9A1, LRRC18, TMEM185B, ZFYVE28, CHST4, NAPB, PLK5, CR1L, CDS1, UAP1L1, LAMA2, ATP11B, BRD9, REL, FGFBP2, SPATA25, DNAH1, KCNJ8, CGAS, GCSAM, LIN28B, CXCL9, IFNE, NACA2, GNLY, SCG2, SACK1F, RAB2A, TFDP1, ANKRD33, RAD23A, FNDC10, APOBEC3H, CNTNAP3, PI15, IL23R, KCNV2, NOTCH2, OTOF, PABPC4L, ABHD14A-ACY1, BICD2, LMNB2, ACOT8, SUPV3L1

Column: ccr-21-2636_supplementary_tables_s1-s6_supps6.xlsx-S2C_Spearman_overlap-Gene_Symbol_-_human_HUGO_HGNC_Entrez_Gene
Caption: Click here for additional data file
Genes (163): MARK3, CYP24A1, VIL1, ERP44, C11orf16, BCL2L14, LRRC18, KDM4E, GBP1, OCSTAMP, ZNG1F, GNS, IGF2R, KLF11, NUB1, ITGA2, HIVEP3, SHLD1, STRA8, FBXO6, CDK5, SLFN14, ZC3HAV1, TMEM179B, NLRP3, ADISSP, ROS1, GNLY, TP53TG3C, CGAS, SFSWAP, REL, DHRS3, RANGRF, CHSY3, MATN3, CXCL10, PCIF1, PCDH7, POLD4, DRG1, SPOCD1, CACNA1G, SESN3, OAS3, OR2A7, MFHAS1, R3HDM1, ZDHHC6, NKD2, PTK6, IL15, SERPINB9, TMEM130, GALM, METTL4, APCDD1, TRAPPC4, KIAA0040, HMGA1, AUP1, THOC3, SATL1, ABHD14A-ACY1, TMEM164, HTR1B, TOR3A, ZNF823, CATSPERG, INO80, NUP214, PRND, APOBEC3H, MYH11, RAB2A, FBXO10, SLC6A6, ART4, ZBED2, PROSER1, SEC16B, PAEP, HYPK, RAD23A, TPSG1, MYEOV, KCNJ12, PARP15, TSSK2, CATSPERB, COTL1, LHFPL7, PTPN1, PRKX, PLA2G12B, HECA, CMPK1, SLC30A8, EPB41, MAGEE2, LONRF1, ZDHHC12, MARVELD3, ACSM2A, C1QTNF9, PRKCE, SLC4A5, CCT6B, SMPD2, RIMBP3B, RUFY4, DDRGK1, PGAP2, FREY1, RABGGTB, FAM180B, TAS2R13, CTAGE4, BCL2L1, SGSM3, CCL22, WDR13, CXCL9, SLC25A28, TIMM17B, DCAF6, SPN, U2AF1L4, HCFC1R1, ANKRD49, SERPINB8, DTHD1, NTN5, PTTG2, SSMEM1, AMPH, MIDEAS, RBM46, RNASET2, HELB, CPNE4, PLIN5, LRRD1, SF3B5, AADACL2, IFNE, NUBP1, NOC4L, NALF1, ARL1, KHDC3L, FMR1NB, PLEKHG4, GPR180, MYO3B, CABP5, SQOR, GCSAM, NCF1, IDO1, GBP4, SLC66A3, SERPINB6

Column: ccr-21-2636_supplementary_tables_s1-s6_supps6.xlsx-Table_S6-Upstream_Regulator
Caption: Click here for additional data file
Genes (344): PLAAT4, IKZF2, PRKD2, CLPTM1L, STAT3, GSTA1, COLEC12, PTGER4, CHRNA7, EDN1, CARD9, PRKCQ, CATSPER1, TCEAL7, GFI1, MTNR1B, TNFRSF8, STAT6, ORMDL3, IRF4, CASP8, NGLY1, NRL, TFAP4, STAT1, PPARG, STAT5A, UGT2B17, MSC, IFNA5, PTGS2, IFNA4, LDB1, FADD, HLF, IFNA14, NACC1, KRT3, USP4, TNFRSF4, IL6, RAB9A, IL7, IRF2, CORT, ICOS, IL13, IBTK, NANOS2, CACNB3, EYA4, IFNA6, IL15, IL18, FOXP3, PARP1, SAMSN1, HNF4A, IFNAR1, BRD1, IFNA8, BTK, RAC2, SOX3, NPY, DDX25, TNFSF18, POU2F2, IFNA2, SYCP3, FBXO3, SUMO3, MTNR1A, IFNA16, IFNB1, SREBF2, NR1H3, NKX2-1, IFIT1, ALKBH3, BMP4, CD27, RNASE1, NODAL, NEU2, TNFSF9, IRF7, PIM3, PAF1, INS, TGM2, PIK3CG, IFNL1, RXRA, IFNA21, APP, IRF3, LILRB4, CD40LG, IGFBP1, RLBP1, PTPN13, SHC1, PTPRT, THPO, SHARPIN, PRKAA2, FLT4, TCF3, CAVIN2, CEBPB, PARP14, EGFR, LIF, TRAPPC9, SCD, PRKAA1, REG4, NKX2-3, MARCHF6, SCARA3, SAP18, LHB, KRT17, CSF2RB, YIPF6, PNN, TBXAS1, NRAS, SP110, PRPH2, CDC73, REL, SMARCA4, NDUFV1, TLR7, CERK, PIK3R2, EBF2, MYOCD, IFNA10, IFNAR2, NR3C2, IRF9, CCN1, MTHFR, CAPN1, RELA, CYP27B1, PTPRE, PSMB4, IFNG, ATG9B, IL18R1, FOSB, DCTN4, CD86, TNFSF14, CBFB, RGS1, TIFA, CXCR2, ABCC4, TEF, GMNN, CREBBP, H2BC3, RPL19, HIF1A, CSF2, IFNA7, MYBPC3, TNFSF13B, TLR3, GFI1B, KLF4, BICD2, HSP90AA1, NR3C1, INHA, BOLL, CUBN, CHRNA1, PACS1, NKX3-1, IL9R, TAB1, PNPT1, CCL11, CCNDBP1, GATA1, FAS, STAT2, CLEC11A, RNASE2, FCGR2B, CD4, MLXIP, GTF2IRD1, GPR183, SOX1, SPINT1, S100P, PDCD1LG2, PAX5, UGT2B15, IGK, EPOR, PROCR, IL10RA, IL21, CD80, TJP2, ETS1, IL1B, TLR4, BTN3A2, IDO1, PIM1, CACNB2, NTSR2, CD5, TRH, PURA, MAPK1, IRF1, CRH, LATS1, MCM8, OSMR, LMNA, PDE4B, HMOX1, TIMM50, RILP, REG1A, TLR8, CD40, PTGDR2, JAK2, YOD1, KDM1A, DOCK8, CUL4B, TNFSF12, ID3, ZBED2, GAPDH, IL27, DEPTOR, NFATC2, RRAS, IL4, TLR9, KLF2, CD38, CLEC2A, ID2, PRL, CRKL, SBNO2, PSMB7, BCL6, PSMD8, CCL2, TP63, IFNL4, ATP5IF1, IL5, IL6ST, NR1H2, TBK1, INSIG1, F2, IFNK, TNFSF11, PRDM16, CSF3, GATA2, CCL3L3, EPO, CD28, FCGR2A, RUNX1, DNMT3B, GCN1, JUND, SCARA5, IDH3B, SASH1, BRD2, CISH, CLEC7A, PPP2R5C, UFL1, WNT4, RUNX3, IL10, TNF, EHD3, TREM1, COX7A2, USP18, IFNW1, FOXO4, TRIM24, EIF3F, TNFRSF12A, SEC22B, ESRRB, CHMP3, GDF1, IL2, RNPS1, RBM25, CNOT7, PRCP, IL7R, IRF8, CCL19, CXCL12, GLI2, SMYD5, LEP, PTGER2, SPI1, KIF22, LMO2, BGLAP, SOCS1, RPS6KB2, PPP2CA, IFNE, NAA15, IFNA17, SERTAD2, FOXO1, SRPK1, CD79A, FFAR3, PGR, AKNA, FHOD1, ANG
